Paper: PMC6615490
Gene lists read by software from the paper's tables and supplementary files (Rummagene). Names were converted to human gene symbols, whatever the organism studied; row order is not kept.

Column: JIA2-22-e25281-s003.docx-0-Date
Caption: Data S1. Survey Instrument  Click here for additional data file
Genes (5): C2 C3 C4A C5 C6
